Paper: PMC4189196
Gene lists read by software from the paper's tables and supplementary files (Rummagene). Names were converted to human gene symbols, whatever the organism studied; row order is not kept.

Column: 13059_2014_454_MOESM3_ESM.xlsx-Mutation_summary-Gene_Mutations_Private_to_Primary
Genes (19): ERBB2, EPHA7, NFKB2, PIK3CD, EPHB1, LGR6, EPHA6, FLT1, TP53, KDR, KDM6A, APC, NOTCH3, CEBPA, ERBB4, CBL, MDM4, SMAD4, MTOR

Column: 13059_2014_454_MOESM3_ESM.xlsx-Mutation_summary-Gene_Mutations_Private_to_Metastasis
Genes (18): AR, EPHA5, FLT1, TET1, PTPRS, ATM, FAS, FH, PIK3C2G, PTEN, NOTCH1, TP53, PIK3R1, TGFBR2, SMAD4, NF1, PIK3CA, APC

Column: 13059_2014_454_MOESM1_ESM.xlsx-Sheet1-Hugo_Symbol
Genes (110): PTPRS, SETD2, SMO, AKT1, CARD11, FGFR3, EPHA8, RICTOR, NFE2L2, EPHB6, PIK3R1, MTOR, NOTCH4, CRLF2, PIK3CG, NTRK1, MAP2K1, EPHB4, ERBB2, JUN, NOTCH2, NFKB1, STK11, MDM4, EPHA5, FBXW7, BCL6, PIK3CD, NF1, IRS1, PDGFRA, TET1, NTRK3, EPHA7, KDM6A, JAK1, PHOX2B, ERBB3, GATA3, KMT2C, AR, MITF, PDGFRB, KDR, ALK, FLCN, DNMT3B, DAXX, PTEN, TSHR, CDH1, TP53, PAX5, CDC42EP2, PIK3C2G, LGR6, NTRK2, EPHB1, PREX2, NOTCH1, BRCA1, ATM, ESR1, SMAD4, BAP1, MSH6, PIK3CA, FLT1, BRAF, FAS, EGFR, KRAS, PTPRD, ATRX, CTNNB1, TBK1, GNAS, MAGI2, TSC1, MET, TET2, CEBPA, CREBBP, GRIN2A, EPHA3, IKBKE, PTCH1, TERT, TP63, ERBB4, AMER1, TGFBR2, NRAS, NFKB2, NOTCH3, FLT3, TEK, TOP1, BRCA2, RARA, FOXL2, SUFU, APC, EPHA6, CBL, PBRM1, REL, ASXL1, AURKA, FH

Column: 13059_2014_454_MOESM5_ESM.xlsx-WGS_mutations-GENE_SYMBOL
Genes (530): ZNF559, SLC25A34, PWWP2B, LRP1, ANKRD44, PCDHB1, OSCP1, ITGB6, OR5K2, HERPUD2, ZNF443, TMPRSS6, CROCC, TARBP1, KIAA1549, TIPE2, PARD6B, ACACB, CALCR, ZNF410, SETD5, ASB2, DEAF1, DCT, TP53, ZNF292, TRIM71, C1orf122, IVL, TMEM106C, CLASRP, KLHL27, CREBBP, STAT5A, UBTFL1, WDR87, SF3B1, FAM222B, MANEAL, FBXO30, AK5, PCDHB4, IMMP2L, DCBLD2, PLCXD3, SNED1, WDR35, GARRE1, SFSWAP, ZNF384, TICRR, SLC25A6, ARL10, CHD6, LINGO4, LIPT1, KRT10, GNB2, HBP1, H1-7, NIPAL3, VN1R5, PRPS1, EVC2, EPB42, RBMXL3, TOM1L2, PTK7, DKC1, OPRPN, SI, MUC5B, PTX3, TMEM94, RAB3IL1, MPHOSPH9, ZSCAN18, SUFU, TRPM3, ADGRF1, MYH10, CAPS2, RGL2, PPFIA1, SHROOM2, GNS, SVEP1, C6, IL11RA, SETX, ATP1A3, CNGB3, FRMPD4, NARS1, OR51G1, RASAL2, ZNF831, FBN1, NOVA1, FAT4, ADAM19, MUC16, PFKFB1, CFTR, SDK1, SUPT6H, ITGA1, CASKIN2, ACACA, RAI1, RNF20, HCN1, CABIN1, ADCY2, ERBB4, BMS1, NPHP4, TRPC4, ASIC5, NSUN4, COL2A1, CAPN15, B4GALNT4, NEDD1, ANGPTL2, DZANK1, AP3M1, INO80, OR9Q1, DNAH6, MED15, MOCS1, CSMD3, RNF152, TRPM8, LRRTM3, PCDHA2, GNAS, FARSA, SON, CEP192, KCNQ3, PSD4, GALNT13, ARHGAP5, ZNF534, CD4, NCKAP5, PRR12, TLR1, NTRK2, MYH6, ANKRD30A, CLIC5, ZNF688, ALPP, MED12L, RAPGEF2, ADGRV1, HELZ2, FAT3, A2M, SRRT, CDKL2, CNTN5, RASGRP4, CELSR3, CDH10, BCAS3, SLC4A9, ZNF835, ZNF799, SYT16, LRP8, DDX53, SLK, DISP3, DCAF10, MAP3K10, FBLN2, EIF5B, DSTYK, PSRC1, EDEM3, ARHGAP31, SLC25A53, DLGAP4, MAP3K5, RAVER1, SIGLEC6, TLR4, FANCL, TRIM24, PNMA8B, TRRAP, USP38, SMARCA2, GLG1, SLC33A2, DNAH10, JARID2, NELFB, ADAMTS3, FTSJ3, ADAMTS2, MROH7, CHRM2, RFX3, MAGEC3, NPHS1, ADAM12, OR4E2, NBEAL1, COL13A1, SLIT2, ASTN2, E2F8, HYDIN, EPAS1, VSTM2B, ACY3, HNRNPC, APOL1, CCDC178, ZFP62, OR6C74, NEXMIF, STRADA, HOXA3, PTPRO, OR2A25, POP7, PCDHGA3, CLCN5, PPM1J, SEMA3G, NUAK2, ATP4A, PHACTR3, WWC2, PDZD8, OR5W2, DDX49, ABTB3, ARHGAP4, BCL9L, SULF1, MTX2, PLXNA4, TSHZ1, ABCG5, ZNF75D, LAMC1, ESCO1, WDR76, ZNF214, HS3ST4, HIVEP1, RYR3, SOX17, CLIP2, AP2A1, TXNDC5, TMEM132D, SPIRE1, TPP2, CNKSR2, MYO1B, ANKRD18A, MS4A5, GRIN3A, ADAP1, FAM168B, CDH18, LDHB, ZKSCAN1, DQX1, PGBD5, VWA5A, TMTC1, FZD2, SLC35G5, SLC38A8, PLB1, AGBL4, XRN2, SMAD4, EPHA3, CC2D1A, COL6A1, MAP3K9, KRT25, AUP1, KCNQ5, TTLL10, KIAA0513, DENND3, LCT, OR2L3, SFTPB, INPPL1, FGF9, LAMC3, SH2B2, ACSM1, RPL7L1, LRRIQ1, HERPUD1, DSG3, MAP2K1, ATP6V0D2, SYT2, TNFSF11, WIPI2, MGAT4C, PLAG1, NGFR, GRIK3, KRAS, LPAR4, SLC52A1, STK32B, NTF4, PCMTD1, ANK3, RASA1, EYS, SV2A, NALCN, NAALAD2, KIAA1614, BBS9, PTCD2, BCORL1, RPUSD1, FNTB, OR10K2, TDRKH, CCDC170, TOP1, SVIL, SMARCA1, PGAP6, LAMA4, FBL, MAPK3, GRIA1, TPO, PCDHB12, BCAR1, SFMBT2, H2BC5, PPP1R9A, DISP1, ESF1, RUNX1T1, GOLGA4, CSRNP3, ASZ1, CT47B1, THRA, PLXNC1, TTC12, RNF150, CHST9, NFATC2, CDON, MOB3A, MDGA2, GLRA1, POTED, ZFAND3, PTPRT, QSER1, LPIN3, CARMIL2, SHPRH, PRKCD, SULT1C3, ADAMTS5, COL17A1, ZMYM1, ADGRG4, ZNF804A, THADA, ENHO, OTUD6A, SLC17A2, GOPC, IL27, NBPF1, TNFSF13B, KIAA1143, SH3GL3, ERC2, GNL3L, MYLK2, TTN, DAZL, ADAMTSL1, ANKRD11, PDGFB, FMNL3, IFNA7, PSMA2, PROKR2, APC, OR4C46, TAF4, ZNF846, FLT1, REV3L, FBXW12, ARID2, BRME1, LSG1, XPO4, CAMSAP2, GABRG1, CCDC32, SLC41A3, SMCO1, TFR2, MLLT3, AP2B1, DOK2, PCDHAC1, MSR1, EMC2, SORL1, TOGARAM2, SERPINB5, C6orf118, IFI6, SOBP, ABCA9, GOLGB1, NEK5, RNF44, NPTX1, CA10, FOCAD, DIO3, SPATA31H1, CCDC120, KNTC1, EMC1, RRP12, CABP4, HELZ, PRAM1, GRK6, LRP1B, PEAR1, SLC4A10, ADAMDEC1, RNF169, SLC36A2, KAZN, ATP13A4, HEY2, SMAD3, FAM110B, SOWAHA, TNR, UBXN6, MAP1A, PUM3, GCSAML, CAVIN1, PTPRD, ZNF333, ZNF430, OPHN1, WDTC1, SERPINB3, SMC2, SPATA33, RGSL1, AHNAK, NTSR1, PIWIL2, MRPL15, SLC10A6, WWP2, OR4D9, NRBP2, PDZRN4, TNXB, SLC25A42, GHR, XAB2, SYNE1, ASXL1, POTEH, DLST, TNRC18, MEX3B, MBOAT2, STN1, ZNF317, COL19A1, PZP, COL24A1, INPP5D, MAP3K1, RP1, CSMD1, SPTA1, FBRSL1, SAMHD1, DOCK1, PRKG1, SCN11A, LRRK2, GBP1, POLR2B, MAP4K1, ADGRL3, LMTK3, ZCCHC8, EEF1A2, ATRNL1, TFAP4, COL4A1, CALHM2, COL1A1, SOX9, WASHC4, ERBIN
